Source: Rummagene, which extracts columns of genes from supplementary tables. Genes are given as human symbols even where the study used another organism, and not in the table's order.

Genes (261): ABRA ACE ACP4 ACSS1 ACTL9 ADIG AKAP1 AKNAD1 ANKEF1 ANKRD53 AP1S2 APLP2 ARMH2 ATIC BANF2 BCAP31 BCAT1 BCL2L14 BEND2 BPI BRINP3 BRME1 BTG3 C10orf120 C11orf42 C16orf78 C1QTNF3 C20orf141 C20orf173 C3orf22 C4orf17 C4orf36 CABS1 CBX1 CBY2 CBY3 CCDC185 CCDC187 CCDC188 CCDC196 CCDC200 CCNB3 CCSER1 CCT8 CD9 CD99 CDC6 CDCA7L CDH18 CDHR2 CDKN1C CDRT4 CELF5 CEP295NL CHGB CHMP2B CIMAP1B CIMAP1C CIMAP1D CIMIP2C CLSPN CSNK2A2IP CST8 CT47B1 CTNNA3 CXorf65 CYP17A1 DDI1 DGCR6 DHRS3 DLK1 DNAJB8 DPH7 DPYSL2 DRICH1 EGFL7 ESCO2 ETNK2 FAM187B FAM24A FAM9B FAM9C FBXO39 FBXO47 FBXO5 FCRL3 FNDC8 GAGE12H GARIN2 GARIN3 GARIN6 GGCT GINS2 GOLGA6L2 GOT1L1 GRID2 GSTP1 GSTT4 GUCA1A H1-8 H2AP HBZ HECTD1 HEMGN HIF1A HIP1 HK1 HLTF HPD HSPB1 HSPE1-MOB4 IMPACT INPP4B IQCF2 IQCF6 ITGB1 ITIH4 JADE3 KCNIP2 KIF1A KLB KLK5 LASP1 LDHB LDLRAD4 LEMD1 LIN7B LMO4 LOXHD1 LPAR6 LPCAT2 LPP LRRC39 LY6E MAGEA10 MAGEA9B METAP1 MFAP3L MICAL2 MIS18BP1 MORN3 MSH5 NAE1 NLE1 NME2 NOC3L OGFRL1 OLFML2B OSBPL10 OTUB2 OTUD6A OXCT2 PAFAH1B3 PAGE1 PAQR7 PDCL3 PDHA1 PEG10 PEX26 PFN3 PGRMC1 PHF2 POM121L12 PPA1 PPIG PPP1CA PPP2R2B PRAP1 PRIM1 PRKCE PRM3 PRSS37 PRSS38 PRSS58 PSMD1 QDPR RAB11FIP4 RABGGTA RAD51AP2 RBM3 RBMX2 RETREG1 RFPL3 RGS6 RHOXF1 RNF133 RNF212B RNMT RPL10 RPL36A RPL36A-HNRNPH2 RPL39 RPS4X SAXO5 SCML1 SCP2D1 SERPINE2 SIGIRR SLC25A5 SLC38A7 SLF1 SLFNL1 SMARCA1 SMS SNX6 SOX4 SPANXC SPANXD SPATA12 SPATA18 SPATA32 SPEM1 SPEM2 SPMIP9 SPPL2C SPZ1 SSB SSX1 SSX3 ST6GALNAC2 STPG3 TAOK3 TEKT3 TEKT5 TEKTIP1 TENT5C TEX19 TEX26 TEX44 TEX53 TIPE1 TLE1 TMEM14A TMEM191C TMEM215 TMEM31 TP53TG5 TRIM42 TRIML1 TSPAN1 TSPAN16 TSSK2 TSSK3 TTLL2 TUBA4A TUBA8 TXNIP UBQLNL UCHL1 UGT1A1 UGT1A10 VAMP2 VAPA VCX3B VEPH1 XKR3 YTHDF2 ZCCHC13 ZNF280B ZNF511-PRAP1 ZNF683
Column: aging-13-203675-s002.xls-03_clusterMarkers-Unnamed_6
Caption: 2H. Ultimately, a total of 456 cell markers were identified with the limma package (**Supplementary Table 1**)

Paper: PMC8610122
